Source: Rummagene, which extracts columns of genes from supplementary tables. Genes are given as human symbols even where the study used another organism, and not in the table's order.

Genes (46): ADH1C, PF4V1, SCUBE1, SOD1, GAPDH, MYL3, TPI1, LIPC, NME1, CKB, PEBP1, MDH1, CTSF, CLSTN1, PPBP, CYCS, GP5, PSMA7, FHL1, YWHAQ, TFPI, MDH2, CRYZ, GOT1, MMRN2, FLNC, AK1, GPI, SMOC1, PECAM1, SERPINA11, AKAP12, MB, MPO, CKM, DLD, FABP3, PGAM2, CRELD1, GPD1, CSRP3, TPM1, SPON1, FSTL1, CAST, YWHAH
Column: v1.xml-Table_1-Candidate_biomarker_protein

Paper: PMC3366591
